Paper: PMC11660531
Source: Rummagene, which extracts columns of genes from supplementary tables. Genes are given as human symbols even where the study used another organism, and not in the table's order.

Column: CID-26-1172.nxml-TABLE_1-Center
Genes (5): C6, C2, C4A, C5, C3
